Paper: PMC10335939
Gene lists read by software from the paper's tables and supplementary files (Rummagene). Names were converted to human gene symbols, whatever the organism studied; row order is not kept.

Column: 41588_2023_1429_MOESM4_ESM.xlsx-Supplementary_Table_2-Supplementary_Table_2_List_of_genes_in_three_NMF_components
Caption: Two patient cohorts spanning 20 years (**1**)  Supplementary Tables 1–17
Genes (49): TES, ST18, ATP1B1, GOLGA8Q, LYZ, GLI2, VCAN, LAMB2, MECOM, BIN2, DAPK1, GBP5, FOCAD, MUC4, DPP4, ANXA1, PROM1, ATXN1, KYNU, ZFPM2, CACNA1D, STYXL2, GOLGA8N, GOLGA8R, DOCK5, AGAP3, PTPRM, RUNX2, CSF3R, AKR1C3, DOCK1, GPA33, CSF1R, GOLGA8O, TFEC, MN1, ITGAX, HEMGN, LOX, COL24A1, CFH, MGLL, SCN2A, MLLT3, PRKCQ, CCN3, CYYR1, CLIP4, ADGRF1

Column: 41588_2023_1429_MOESM4_ESM.xlsx-Supplementary_Table_2-Unnamed_1
Caption: Two patient cohorts spanning 20 years (**1**)  Supplementary Tables 1–17
Genes (47): SCN2A, DAPK1, ANXA1, CLIP4, PRKCQ, MUC4, MN1, COL24A1, ATP1B1, GOLGA8R, LOX, ZFPM2, PTPRM, MECOM, CSF1R, CFH, FOCAD, GLI2, MLLT3, GBP5, RUNX2, LYZ, GOLGA8Q, DPP4, BIN2, HEMGN, KYNU, PROM1, AGAP3, CYYR1, TES, MGLL, CSF3R, GOLGA8N, TFEC, GPA33, DOCK5, DOCK1, ITGAX, ADGRF1, ST18, CACNA1D, LAMB2, GOLGA8O, AKR1C3, VCAN, ATXN1

Column: 41588_2023_1429_MOESM4_ESM.xlsx-Supplementary_Table_2-Unnamed_2
Caption: Two patient cohorts spanning 20 years (**1**)  Supplementary Tables 1–17
Genes (18): SELL, MYO18B, KIF13A, CD96, SNX25, ARHGAP24, KCNA3, CD38, PTPRD, IGLL1, CR2, LGR5, TBXAS1, AKAP12, NCF1, MS4A1, CR1, RRM2

Column: 41588_2023_1429_MOESM4_ESM.xlsx-Supplementary_Table_2-Unnamed_3
Caption: Two patient cohorts spanning 20 years (**1**)  Supplementary Tables 1–17
Genes (19): IGLL1, RRM2, LGR5, ARHGAP24, SNX25, CD96, KCNA3, MS4A1, CD38, TBXAS1, CR2, PTPRD, NCF1, H3C8, CR1, MYO18B, SELL, AKAP12, KIF13A

Column: 41588_2023_1429_MOESM4_ESM.xlsx-Supplementary_Table_2-Unnamed_4
Caption: Two patient cohorts spanning 20 years (**1**)  Supplementary Tables 1–17
Genes (89): PLVAP, FAT1, CHD7, ZBTB16, CREB3L1, HSPA12B, AGAP1, ARHGAP32, ARHGAP29, SEL1L3, SNX7, SETBP1, MTCL1, EVC2, NINL, CPM, DCHS1, PCDH9, CFAP251, PLOD2, TCL1A, DPEP1, EVC, OR7A5, KCNC3, STAB1, GLB1L3, GLI3, NOS2, PLD1, COL27A1, MMP14, AFAP1L1, WDFY3, SYT1, ZNF462, PTCH1, CAMK2D, MAGI3, IPCEF1, EFEMP1, TBC1D9, PLXDC2, STOX2, SLC2A9, LDB3, COL6A3, FAM171A1, NRG3, CDH5, SH2D4B, STAG3, CPNE8, CCL17, CDC42BPB, SDC2, UNC13B, LAPTM4B, AASS, MYO7A, TANC1, CRMP1, MYRIP, FMNL2, ATRNL1, RASIP1, PDK4, PCDH12, HECW1, CAMSAP2, SLCO2B1, SCIMP, RASAL2, CECR2, MYO10, A2M, NAV2, CPVL, TENM4, PTPRG, RIN2, OSMR, IL7R, MYO3A, TNS2, NR5A2, BTNL9, GPC6, GSDME

Column: 41588_2023_1429_MOESM4_ESM.xlsx-Supplementary_Table_2-Unnamed_5
Caption: Two patient cohorts spanning 20 years (**1**)  Supplementary Tables 1–17
Genes (91): AFAP1L1, MRC1, FMNL2, AGAP1, SEL1L3, IPCEF1, EVC, PLD1, COL27A1, CRMP1, TCL1A, PCDH12, ARHGAP29, GLI3, SDC2, HECW1, PTPRG, CPM, IL7R, GSDME, TANC1, PCDH9, DPEP1, OR7A5, MYO3A, PCGF2, TBC1D9, KCNC3, ARHGAP32, RIN2, STAB1, HSPA12B, OSMR, CFAP251, STOX2, RASAL2, BTNL9, FAT1, MTCL1, NINL, MYO10, EFEMP1, LAPTM4B, CDC42BPB, PLVAP, ATRNL1, CREB3L1, ZBTB16, GLB1L3, CHD7, AASS, CPVL, EVC2, SCIMP, UNC13B, MYO7A, CAMSAP2, MAGI3, NR5A2, SLCO2B1, TENM4, NOS2, CECR2, NRG3, MYRIP, NAV2, SH2D4B, FAM171A1, PLOD2, PTCH1, WDFY3, ZNF462, PDK4, SLC2A9, CDH5, DCHS1, TNS2, COL6A3, PLXDC2, A2M, MMP14, CPNE8, GPC6, SETBP1, LDB3, STAG3, CCL17, CAMK2D, SYT1, SNX7, RASIP1

Column: 41588_2023_1429_MOESM4_ESM.xlsx-Supplementary_Table_12-Supplementary_Table_12_Clinical_immunophenotypes_of_Ph53_at_diagnosis_and_relapse
Caption: Two patient cohorts spanning 20 years (**1**)  Supplementary Tables 1–17
Genes (19): NCAM1, CD14, CD34, CD5, FUT4, CD22, ITGB3, MME, CD7, CD2, MPO, CD8A, CD38, CD33, ANPEP, CD9, CD19, CD4, KIT

Column: 41588_2023_Article_1429.pdf-4-Early-Pro_Primary
Genes (9): RUNX1, PAX5, EBF1, SLX4IP, ATP10A, IKZF1, CDKN2A, RB1, HBS1L
